Paper: PMC9705391
Gene lists read by software from the paper's tables and supplementary files (Rummagene). Names were converted to human gene symbols, whatever the organism studied; row order is not kept.

Column: 41598_2022_24013_MOESM1_ESM.pdf-7-EC-1
Caption: confluence, cells were lifted using Trypsin as described above. Cells were blocked in a 0.**1**  Supplementary Information
Genes (40): TAF10 VPS29 MYL12B TXN DKK1 EFHD2 ADIRF SDCBP ENO1 UCHL3 NDUFB6 FKBP11 HMGA1 UROD FKBP3 BOLA3 S100A11 MT2A PFN1 GSTP1 OAZ1 IL33R MLLT11 MT1E PRDX1 NDUFAF2 CTNNAL1 S100A6 RPL22L1 ANXA2 VEPH1 LDHA SH3BGRL3 PPIA SERPINE1 PSMD2 NDUFA3 POLR2E MYL6 SRGN

Column: 41598_2022_24013_MOESM1_ESM.pdf-7-EC-2
Caption: confluence, cells were lifted using Trypsin as described above. Cells were blocked in a 0.**1**  Supplementary Information
Genes (39): RPS26 RPL32 RPL15 RGCC IL32 RPS15A CDC42EP5 RPS4X LXN CCDC85B RPS8 RPS27 TMSB4X SOX18 RPL22 GNG11 C12orf57 COMMD6 RPL28 RPS28 RPS19 GUK1 RPL30 RPL37 OST4 NOP53 SELENOW RPL13 RPS3A RPL39 TPT1 RPL26 RPS14 PNRC1 RPL10 CALM1 BTG1 RPL34 PGF

Column: 41598_2022_24013_MOESM1_ESM.pdf-7-EC-3
Caption: confluence, cells were lifted using Trypsin as described above. Cells were blocked in a 0.**1**  Supplementary Information
Genes (38): NR2F2 ITGB1 ITGA5 MT-ATP6 MT-ND2 SLC7A11 MT-CO2 APP CLDN11 CCN2 CCN1 SLC3A2 MT-ND4 THBS1 HSPA5 EDN1 AKAP12 MT-CYB ENG MT-ND3 HMOX1 MMRN1 HHIP CD59 EFEMP1 MT-CO3 PRSS23 MT-CO1 MCAM FLNB HSP90B1 AHNAK MACF1 CLEC14A CRIM1 PTX3 APLP2 CKAP4

Column: 41598_2022_24013_MOESM1_ESM.pdf-7-EC-4
Caption: confluence, cells were lifted using Trypsin as described above. Cells were blocked in a 0.**1**  Supplementary Information
Genes (40): RRM2 TPX2 UBE2S UBE2T TUBA1C HMGN2 H3C2 CCNB1 G0S2 KPNA2 HMGB1 DLGAP5 PCLAF H4C3 AURKB H1-5 RANBP1 H1-3 TOP2A CDK1 H2AZ1 H4C5 NUSAP1 H2AX SMC4 UBE2C TUBB4B H2AC20 H2AC11 STMN1 H1-2 PTTG1 CDC20 H1-4 HMGB2 TYMS BIRC5 CKS1B CKS2 TUBA1B

Column: 41598_2022_24013_MOESM1_ESM.pdf-7-EC-5
Caption: confluence, cells were lifted using Trypsin as described above. Cells were blocked in a 0.**1**  Supplementary Information
Genes (36): VWF SPTBN1 MMRN1 PECAM1 COL4A1 RNF213 HLA-B RGCC MYH9 PXDN LAMB1 CLDN5 DLL4 TCIM SOX4 CLEC14A UACA CDH5 UTRN RHOB TCF4 PLK2 RESF1 WSB1 APP MACF1 LUC7L3 HSPG2 THBS1 ARGLU1 RSRP1 DEPP1 NRP2 COL18A1 PNISR COL4A2

Column: 41598_2022_24013_MOESM1_ESM.pdf-8-OSC-1
Caption: confluence, cells were lifted using Trypsin as described above. Cells were blocked in a 0.**1**  Supplementary Information
Genes (40): ANP32B TPM4 OAZ1 TPM2 EIF5B PFN1 MYL12A RPL22L1 TFPI2 CFL1 MYL12B NUCLEOLIN NPM1 PTMS S100A11 TCEAL4 CCND1 KIF1C HNRNPA3 MAP1B TMSB4X SH3BGRL3 SET MAP4 CYCS HNRNPA1 FKBP1A ATP5F1E PPIA PALLD ZEB1 UACA HSP90AA1 MYL9 PTPN11 C12orf75 YBX1 DYNC1LI2 TPM3 MAP4K4

Column: 41598_2022_24013_MOESM1_ESM.pdf-8-OSC-2
Caption: confluence, cells were lifted using Trypsin as described above. Cells were blocked in a 0.**1**  Supplementary Information
Genes (37): SELENOP ID1 ADIRF CKB SPON2 MT1M SFRP1 PDE5A C1S CAMK2N1 MT1E IGFBP6 MT1X PHLDA1 MT1G CEBPD PTN TXNIP CLU PLIN2 CD9 GLUL ADAMTS1 F2R DCN TBX3 LGALS3 SRPX CTSK DUSP1 GPX3 NFKBIA CXCL3 ADH1B CCDC85B NR2F1 C1R

Column: 41598_2022_24013_MOESM1_ESM.pdf-8-OSC-3
Caption: confluence, cells were lifted using Trypsin as described above. Cells were blocked in a 0.**1**  Supplementary Information
Genes (38): PDGFRB SUSD2 COL6A2 HTRA1 CRYAB NR2F2 JUNB CCL2 COL4A2 NR4A1 EPS8 S100A4 ACTA2 FOS COL8A1 ID1 APOE EMP1 LAMC1 CCN1 COL4A1 SERPINF1 TINAGL1 SCUBE3 HLA-DRB1 ID3 NOTCH3 LOXL2 NID1 LY6K COXFA4L2 MT1M BGN TNC COL6A3 COL6A1 TAGLN C11orf96

Column: 41598_2022_24013_MOESM1_ESM.pdf-8-OSC-4
Caption: confluence, cells were lifted using Trypsin as described above. Cells were blocked in a 0.**1**  Supplementary Information
Genes (40): IER3 TGFBI GREM1 SPARC INHBA LMCD1 POSTN CCL20 MT3 KDELR2 CTHRC1 IGFBP3 HIF1A F3 LOX NNMT HSD11B1 RECK HLA-B CCDC80 LDHA PLOD2 TIMP1 SERPINE1 HSD17B1 COL5A1 SAT1 TPM1 COL3A1 THBS1 COL1A2 TFPI2 CTSC GLRX FBXO32 CCN2 COL1A1 FKBP11 KDELR3 RGCC

Column: 41598_2022_24013_MOESM1_ESM.pdf-8-OSC-5
Caption: confluence, cells were lifted using Trypsin as described above. Cells were blocked in a 0.**1**  Supplementary Information
Genes (39): HSPA5 PLOD2 CALR CXCL6 ERO1A FAM162A VEGFA CXCL2 PAPPA SPON2 GREM1 RALA SERPINE1 HILPDA CXCL8 HMGA2 VCAN TNFAIP6 PDLIM4 CDKN1A INHBA HIF1A CXCL1 NDRG1 UCHL1 SOD2 METRNL CCL20 G0S2 ANGPTL4 AREG PLAUR UGCG KRT18 P4HA2 MME DCBLD2 GDF15 SLC16A3

Column: 41598_2022_24013_MOESM1_ESM.pdf-8-OSC-6
Caption: confluence, cells were lifted using Trypsin as described above. Cells were blocked in a 0.**1**  Supplementary Information
Genes (40): NETO2 DNAJC15 HTRA1 WNT5B EPSTI1 PLAT CCDC68 CPM FN1 CFD TRIB3 RPS26 NPR3 GALNT15 DUSP23 LMO7 PTX3 NUPR1 TXNIP CCPG1 SRGN THBS1 STMN2 GAS6 PIP COL8A1 COL6A3 PLAAT3 CHST2 TFPI GADD45A LEPR DSEL SLC3A2 RTN4 ITGBL1 STC2 DKK1 IGFBP2 LEPROT

Column: 41598_2022_24013_MOESM1_ESM.pdf-8-OSC-7
Caption: confluence, cells were lifted using Trypsin as described above. Cells were blocked in a 0.**1**  Supplementary Information
Genes (39): H2AZ1 TUBA1C CCNB2 JPT1 TUBB4B H4C3 SGO2 UBE2S HMGB2 CKAP2 ANLN KIF20B CDK1 KPNA2 CCNB1 ASPM CDKN3 TOP2A AURKA CENPF HMGB1 CKS2 STMN1 BUB3 MAD2L1 BIRC5 PTTG1 CKS1B DLGAP5 CENPE CDC20 HMMR ARL6IP1 TUBA1B MKI67 TPX2 UBE2C SMC4 NUSAP1

Column: 41598_2022_24013_MOESM1_ESM.pdf-8-OSC-8
Caption: confluence, cells were lifted using Trypsin as described above. Cells were blocked in a 0.**1**  Supplementary Information
Genes (40): CXCL2 MT-CYB CXCL8 COL6A1 MT-CO1 POSTN ACTA2 LOXL2 HGF HTRA1 COL11A1 SRGN COL6A2 COL5A3 PAPPA COL1A1 SERPINH1 COL7A1 THBS2 C7 COL6A3 FBN1 CRLF1 C11orf96 MGP COXFA4L2 EFEMP1 CXCL1 GSTT2B COL3A1 COL4A1 ID3 COL5A2 CCN2 COL5A1 IGFBP7 PCOLCE CXCL3 SPARC COL1A2

Column: 41598_2022_24013_MOESM1_ESM.pdf-9-ECFC_Monolayer
Caption: confluence, cells were lifted using Trypsin as described above. Cells were blocked in a 0.**1**  Supplementary Information
Genes (19): RPLP1 EEF1A1 VIM RPS12 S100A6 RPS2 FTL RPL41 RPS19 RPL13 FTH1 LGALS1 MT-CO2 TMSB10 GAPDH RPL10 RPS18 MT2A RPS3

Column: 41598_2022_24013_MOESM1_ESM.pdf-9-Skin_3D_in_vitro_microvessel_network_ECs
Caption: confluence, cells were lifted using Trypsin as described above. Cells were blocked in a 0.**1**  Supplementary Information
Genes (5): DDX10 PHGDH COL1A1 MPZL2 TAGLN

Column: 41598_2022_24013_MOESM1_ESM.pdf-9-Skin_in_vivo_ECs
Caption: confluence, cells were lifted using Trypsin as described above. Cells were blocked in a 0.**1**  Supplementary Information
Genes (20): AQP1 HLA-DRA HLA-DRB1 KRT14 FOS RGS16 S100A4 SOD2 ZFP36 SOCS3 RACK1 SELE CD74 JUNB ACKR1 CXCL2 SPARCL1 IL6 SPRY1 NFKBIA

Column: 41598_2022_24013_MOESM1_ESM.pdf-10-ECFC_Monolayer
Caption: confluence, cells were lifted using Trypsin as described above. Cells were blocked in a 0.**1**  Supplementary Information
Genes (20): MCAM THBS1 HMGA1 CD99 PLAT SERPINE1 PPP1R14B CCND1 MT2A AKAP12 HHIP APLN EDN1 CCN1 PTX3 RALA CCN2 KRT7 TUBA1C ANKRD1

Column: 41598_2022_24013_MOESM1_ESM.pdf-10-Heart_3D_in_vitro_microvessel_network_ECs
Caption: confluence, cells were lifted using Trypsin as described above. Cells were blocked in a 0.**1**  Supplementary Information
Genes (20): RPL7 RPL22L1 RPS6 RPS2 RPL5 COL1A1 NNMT RPL6 RPL13A RPL31 RPL12 SLC25A6 RPLP0 RPL3 RPL27A RPL23A RPS13 TKT RPL15 RPL17

Column: 41598_2022_24013_MOESM1_ESM.pdf-10-Heart_in_vivo_ECs
Caption: confluence, cells were lifted using Trypsin as described above. Cells were blocked in a 0.**1**  Supplementary Information
Genes (16): F8 AQP1 TIMP3 ID1 MYL7 CD74 SPARCL1 CD36 STOM VWF FLT1 FCN3 TXNIP ACTC1 FABP4 A2M

Column: 41598_2022_24013_MOESM1_ESM.pdf-11-ECFC_Monolayer
Caption: confluence, cells were lifted using Trypsin as described above. Cells were blocked in a 0.**1**  Supplementary Information
Genes (20): TUBA1C KRT7 APLN MT-CO2 THBS1 AKAP12 PLAT MT2A HHIP NES ANPEP TUBB4B JPT1 ANKRD1 MT-ND3 TUBA1A H4C3 TUBA1B TFPI2 MCAM

Column: 41598_2022_24013_MOESM1_ESM.pdf-11-Lung_3D_in_vitro_microvessel_network_ECs
Caption: confluence, cells were lifted using Trypsin as described above. Cells were blocked in a 0.**1**  Supplementary Information
Genes (20): GAPDH RPLP0 IFITM2 FTH1 RAB13 TIMP1 RPS4Y1 PTGR1 BNIP3 TPT1 RPL12 GLRX RPL17 NQO1 DCN TXN MIF HMOX1 FTL TKT

Column: 41598_2022_24013_MOESM1_ESM.pdf-11-Lung_in_vivo_ECs
Caption: confluence, cells were lifted using Trypsin as described above. Cells were blocked in a 0.**1**  Supplementary Information
Genes (18): PTPRG AFF3 SLCO2A1 GALNT18 LDB2 KIAA1217 RALGAPA2 SPARCL1 EPAS1 PRKG1 FCN3 TIMP3 MGP PTPRM HSPA1A ADGRL2 AQP1 CCL21

Column: 41598_2022_24013_MOESM1_ESM.pdf-12-Unnamed_1
Caption: confluence, cells were lifted using Trypsin as described above. Cells were blocked in a 0.**1**  Supplementary Information
Genes (19): TUBA1C PTX3 KRT18 APLN MAP1B TUBA1B RALA CD99 CCN2 PPP1R14B HHIP AKAP12 LGALS1 MCAM ANKRD1 THBS1 APLP2 CCND1 TUBA1A

Column: 41598_2022_24013_MOESM1_ESM.pdf-12-nPancreas_3D_in_vitro_microvessel
Caption: confluence, cells were lifted using Trypsin as described above. Cells were blocked in a 0.**1**  Supplementary Information
Genes (19): SERPINE1 COL1A1 GAPDH RPS19 EIF4EBP1 TIMP1 RPS2 ACTG1 RPS13 COL1A2 TPM2 EFEMP1 SLC25A6 RPS8 FN1 RPL12 RPS16 RPLP0 RPL31

Column: 41598_2022_24013_MOESM1_ESM.pdf-12-nPancreas_in_vivo
Caption: confluence, cells were lifted using Trypsin as described above. Cells were blocked in a 0.**1**  Supplementary Information
Genes (18): CLPS REG1A PRSS1 CD74 TIMP3 HLA-C TGFBR2 ID1 TXNIP ITM2B A2M HLA-B GSN PRSS2 FABP5 SPARCL1 PLVAP CD36
